Paper: PMC4855174
Source: Rummagene, which extracts columns of genes from supplementary tables. Genes are given as human symbols even where the study used another organism, and not in the table's order.

Column: srep24799-s1.xls-Kosti_TableS2_csv-Gene
Caption: Supplementary Table 1
Genes (1009): A1CF, AADAC, ABAT, ABCB1, ABCC3, ABHD6, ACAA2, ACADL, ACADS, ACADVL, ACAT1, ACBD7, ACER1, ACMSD, ACOT1, ACOT12, ACOT2, ACOT6, ACOX2, ACSBG1, ACSBG2, ACSM2A, ACSM2B, ACSS3, ACTA2, ACTG2, ACTL9, ACTRT2, ACY3, ADAD1, ADAM18, ADAM2, ADAM21, ADAM32, ADAMTS6, ADAP1, ADCY5, ADD3, ADGRA1, ADGRL3, ADH1B, ADIG, ADISSP, ADSL, AFF3, AGAP4, AGMAT, AGMO, AGR2, AGXT2, AK4, AKAP5, AKAP7, AKR1B10, ALDH1A1, ALDH1B1, ALDH6A1, ALG5, ALOX5, ALS2, AMDHD1, AMER2, AMN1, AMPH, ANGPTL6, ANHX, ANKRD1, ANKRD22, ANKRD45, ANPEP, ANXA3, ANXA4, AOC3, AOX1, AP4S1, APOBEC3C, APOE, APOO, AQP12A, AQP12B, AQP2, AQP3, AQP4, AQP8, ARHGAP11B, ARHGAP18, ARHGEF25, ARL2, ARRDC5, ARSL, ASIC2, ASPNAT, ATCAY, ATL1, ATL3, ATP2B1, ATP6V0D2, ATP6V1G3, ATP8A1, B3GLCT, BAAT, BAG2, BAK1, BCAS1, BCL2L15, BET1L, BHMT, BSND, BTD, C12orf60, C16orf95, C18orf54, C1QL2, C1QL3, C1RL, C3orf22, C5orf47, C9orf57, CA12, CA4, CA5A, CA7, CACNG2, CACNG3, CACNG7, CACNG8, CADM4, CALB2, CALHM1, CALR3, CAMLG, CAPRIN2, CASP4, CASP6, CASQ2, CASR, CAT, CBLN2, CCDC8, CD200, CD302, CD36, CD47, CDH1, CDH13, CDH16, CDH17, CDH18, CDH2, CDH20, CDHR2, CDKL4, CDX1, CDX2, CEACAM5, CEACAM6, CELA2A, CELA2B, CENPV, CERS3, CES1, CES2, CFC1, CFD, CFL2, CHCT1, CHDH, CHGA, CHID1, CHL1, CHODL, CHST5, CILP, CIMAP1A, CIMIP2A, CIMIP4, CKAP2L, CKAP5, CKB, CLCA2, CLCA4, CLDN1, CLDN10, CLDN11, CLDN18, CLDN3, CLDN4, CLEC14A, CLEC18A, CLEC18B, CLEC18C, CLIC1, CLIC3, CLIP2, CLPB, CLRN3, CLSPN, CLYBL, CMTM5, CMTM7, CNNM3, CNPY4, CNTN1, CNTN5, COL15A1, COL4A6, COQ9, CORIN, CPA3, CPLX2, CRCT1, CREG2, CRH, CRNN, CRYAA, CRYAB, CRYBA2, CRYGD, CRYZ, CSF1, CSRNP3, CST8, CT45A3, CT45A5, CT47A12, CT55, CT83, CTDSP1, CTH, CTNND2, CTRC, CUZD1, CXXC1, CXorf51B, CXorf66, CYB561D2, CYB5A, CYLC1, CYLC2, CYP11A1, CYP1A1, CYP1A2, CYP20A1, CYP24A1, CYP3A4, CYP3A43, CYP3A7, CYP4A11, CYP4A22, CYP8B1, DAB1, DAB2, DAO, DAPK1, DAW1, DAZL, DBN1, DCAF12L1, DCAF4L2, DCDC2, DCTN4, DDHD2, DDOST, DECR2, DEF6, DEFB119, DEFB123, DERL2, DES, DHCR7, DHH, DHRS2, DIO1, DLGAP3, DMAC1, DMC1, DMGDH, DMRTB1, DNAJA1, DNM1L, DNM3, DOT1L, DPEP1, DPYSL5, DRD4, DSC2, DSG3, DSP, DTD1, DUOXA2, DYNC1LI2, DYNLT2, ECI2, EHD2, EIF4ENIF1, ELMOD1, ELOA2, ELOVL5, ENOSF1, ENPP1, ENTHD1, ENTPD3, EPB41L3, EPCAM, EPHA7, EPHB2, EPHX1, EPHX4, EPS8L2, EQTN, ESX1, EVA1A, EXD2, FAAH, FABP5, FAM114A1, FAM131B, FAM170A, FAM171A2, FAM209A, FAM209B, FAM227A, FAM25A, FAM3D, FAM81A, FAM9B, FAM9C, FBP1, FBXL18, FBXO2, FBXO21, FBXO40, FGF1, FGGY, FKBP11, FKBP6, FLNA, FLNC, FMO3, FMO5, FMR1NB, FNBP1, FNDC8, FOLH1, FOLR1, FOXO6, FOXR1, FRRS1L, FSCN1, FSCN3, FSD1, FSIP1, FUCA1, FUT9, FXYD2, FXYD3, FXYD6, FXYD7, G6PC1, G6PC3, GABRA1, GABRA3, GABRA4, GABRA5, GABRB1, GABRB2, GABRG1, GABRG2, GAGE1, GAGE12H, GAGE12I, GAGE12J, GAGE2A, GAGE2C, GAGE2D, GAGE2E, GALNT2, GALNT9, GAMT, GARIN3, GARIN4, GAS2, GATA4, GATM, GBA3, GCG, GDAP1, GDF7, GFPT1, GGCX, GGN, GGT1, GIPC2, GLB1, GLTPD2, GLYAT, GLYATL1, GNA12, GNG13, GNG3, GNG4, GNMT, GNPDA1, GNPDA2, GNPNAT1, GOLGA7, GOT1, GOT1L1, GPI, GPM6A, GPM6B, GPR158, GPR37L1, GPRC5C, GPRIN1, GPX2, GRB14, GRM1, GRM4, GRPEL1, GSE1, GSTA1, GSTA2, GSTM3, GTF2A1L, GTSF1, GTSF1L, GUSB, GZMB, HACD3, HAGH, HAO2, HAPLN2, HAPLN4, HEMGN, HEPACAM, HERC4, HGD, HHATL, HIBADH, HLA-A, HLA-DQB2, HMGB4, HMGCS2, HOGA1, HORMAD2, HPGD, HSD11B1, HSD17B6, HSPA12A, HSPB8, HTR1B, HTR2A, IAH1, IAPP, IBA57, ICA1, IDH2, IDO1, IL36A, IL37, ILK, IMPA2, INHBC, INS, INSL6, IQGAP2, IQUB, ISM2, ITGA3, ITGB1BP2, ITGB4, ITPK1, IVD, IVL, IYD, IZUMO2, JADE3, JAKMIP2, JAM3, JPH1, JPH2, KCNA1, KCNA4, KCNC2, KCNJ10, KCNJ3, KCNJ9, KCNK4, KCNMA1, KCNV1, KCP, KCTD13, KCTD14, KDM4D, KDM5A, KIAA0513, KIF1A, KIF5C, KLHDC4, KLHL22, KLHL31, KLHL42, KLK1, KLK13, KLK2, KLK8, KMO, KREMEN2, KRT17, KRT18, KRT19, KSR2, LACTB, LAD1, LAMA4, LAMA5, LAMP5, LANCL1, LANCL2, LCMT1, LCN2, LDHB, LELP1, LEMD2, LGALS2, LGALS3, LGALS4, LHX4, LIN28B, LINGO2, LIPC, LIPT1, LMOD1, LMOD2, LOXL4, LPP, LRRC14B, LRRC36, LRRC46, LRRC4C, LRRC59, LRRTM1, LRRTM3, LUZP4, LY6H, LYZL1, LYZL2, LYZL6, MAB21L2, MACO1, MAG, MAGEA10, MAGEB10, MAGEB6, MAGEE2, MAJIN, MAL2, MAP10, MAP1A, MARCKSL1, MAST1, MATN2, MC2R, MCHR2, MCTP1, MCU, MED26, MFAP2, MFAP4, MGLL, MINDY3, MIOX, MIS12, MLC1, MLYCD, MMP23B, MMP7, MOBP, MOG, MOGAT2, MOV10L1, MPZL2, MRGPRF, MRPL24, MSMB, MSRB3, MTBP, MTCH2, MUC1, MUC21, MXRA7, MYCBPAP, MYH11, MYL6, MYL9, MYLK, MYOZ2, NAALADL1, NAE1, NANOS2, NAP1L5, NAT8, NCAM1, NCAM2, NCDN, NCKIPSD, NDP, NDUFA8, NDUFAF1, NDUFB5, NECAB1, NECTIN3, NEK8, NIBAN1, NIM1K, NKAIN2, NKX2-5, NLGN3, NLRP4, NOS2, NPHS2, NPM3, NPNT, NR5A1, NRAP, NRM, NRSN1, NRXN1, NT5C1B, NT5DC2, NUDT10, NUDT6, NUP188, NXPE4, OARD1, OBSL1, OCRL, OIT3, OLFM3, OMG, OPALIN, OPCML, ORMDL3, OSM, OTUD6A, OTULINL, P2RX7, P2RY12, P3H1, P4HB, PADI2, PAGE2, PAGE2B, PAGE4, PASD1, PBLD, PC, PCDH7, PCDHB2, PCMTD1, PCSK1, PCYOX1L, PDCD4, PDCL2, PDE3A, PDE5A, PDIA5, PDK2, PDLIM1, PDLIM3, PDLIM7, PDP1, PDXP, PDZK1, PEBP1, PEG10, PEMT, PERP, PEX16, PFN4, PGM5, PHGDH, PHYH, PHYHIPL, PIGR, PIP4K2B, PIPOX, PIRT, PITHD1, PKD2L2, PKDREJ, PKP1, PKP3, PLEKHS1, PLK5, PLLP, PLN, PLP2, PLS1, PLTP, PNLDC1, POF1B, POLR1D, PON3, PPIL6, PPY, PRAF2, PREPL, PRKACA, PRKCA, PRKD1, PRM3, PRODH, PRODH2, PRSS37, PRSS54, PRSS55, PRUNE2, PSMG4, PTGIS, PTK7, PTX3, PWWP3B, QSOX1, QSOX2, RAB23, RAB31, RAB32, RAD9B, RASA1, RBM24, RBM44, RBP1, RCN2, REC114, REEP6, RFC3, RGS17, RGS20, RHOXF1, RLBP1, RNF113B, RPA4, RPS6KA5, RRAS, RRBP1, RSPH6A, RTKN, RTN4, RTP3, S100A2, S100A4, S100B, SARDH, SAT2, SAXO1, SC5D, SCARB1, SCD5, SCML2, SCRN1, SDHB, SDSL, SEC61B, SEC63, SELENOW, SEMA7A, SERPINB1, SERPINB5, SEZ6, SFTPA1, SFTPA2, SFTPB, SFXN2, SH2D5, SHISA9, SHISAL2B, SHTN1, SIGMAR1, SIRT5, SLC10A1, SLC10A4, SLC14A1, SLC17A3, SLC17A6, SLC17A7, SLC1A1, SLC1A2, SLC1A5, SLC22A1, SLC22A11, SLC22A12, SLC22A13, SLC22A2, SLC22A9, SLC23A1, SLC24A2, SLC26A3, SLC27A1, SLC27A2, SLC28A1, SLC2A2, SLC2A4, SLC30A8, SLC34A2, SLC38A10, SLC41A3, SLC44A4, SLC47A2, SLC4A4, SLC5A12, SLC5A8, SLC66A3, SLC67A1, SLC6A1, SLC6A12, SLC6A13, SLC6A15, SLC6A19, SLC6A4, SLC7A10, SLC7A11, SLC7A14, SLC8A1, SLCO1B1, SLMAP, SMCP, SMIM1, SMN1, SMPD3, SMPDL3B, SMYD1, SNTA1, SNTB2, SNUPN, SOAT1, SOD2, SORBS3, SPACA1, SPAM1, SPANXN2, SPANXN3, SPANXN4, SPARCL1, SPATA19, SPATA22, SPATA31C1, SPATA31C2, SPATA9, SPHKAP, SPN, SPO11, SPP1, SPPL2C, SPRR1A, SPRR1B, SRD5A2, SRGAP3, SRPRA, SRPRB, SRSF6, SSR1, SST, ST13, STARD5, STK26, STMN3, STT3A, STUM, STX1B, STXBP6, SUGCT, SULT1A1, SULT1A2, SULT1C2, SULT1E1, SULT2B1, SUN1, SUN3, SUPT3H, SVIL, SVOP, SYCN, SYCP3, SYNC, SYNM, SYNPO2L, SYNPR, TACSTD2, TADA1, TAGLN, TAGLN2, TBC1D10B, TBC1D30, TBC1D3B, TBC1D3C, TBC1D3F, TBC1D3H, TBC1D8B, TBL2, TCEA3, TCEAL5, TCF25, TCL1A, TCP10L, TDO2, TDRD1, TDRD12, TDRD5, TECPR2, TECRL, TEKTL1, TENM2, TENM4, TERB1, TESC, TEX101, TEX13A, TEX38, TEX55, TFRC, TGFB1I1, THNSL1, TKTL1, TLCD4, TMA16, TMBIM6, TMCO2, TMEM143, TMEM151A, TMEM154, TMEM182, TMEM191C, TMEM229A, TMEM247, TMEM26, TMEM31, TMEM35A, TMEM38B, TMEM40, TMEM41A, TMEM70, TMEM89, TMEM97, TMPRSS11B, TMPRSS11E, TMPRSS12, TNFSF4, TNS1, TOM1L2, TP53TG5, TPD52, TPD52L1, TPM2, TPO, TPSAB1, TPSB2, TPSD1, TPTE, TPTE2, TRDN, TREH, TRIM2, TRIM63, TRIML1, TSPAN1, TSPAN15, TSPAN16, TSPYL6, TTC36, TTC38, TTLL12, TTPA, TTYH1, TUBB4A, TUBGCP2, TUBGCP4, TXLNB, TXNDC5, UBXN4, UGT2A3, UGT2B17, ULBP3, UMOD, UNC45A, UNC45B, UNC5A, UPK3A, UQCRC2, UROC1, UTF1, VCL, VIL1, VNN1, VPS28, VSTM2A, VSTM2B, WDR45B, WFDC6, WFIKKN2, WFS1, WIPF3, XPNPEP2, YEATS4, YIF1A, ZC2HC1B, ZFR2, ZIM2

Column: srep24799-s3.xls-Kosti_tableS9_csv-Unnamed_1
Caption: Supplementary Table 3
Genes (58): AKT1, ANXA1, ARID1A, BAX, BCL2, BCL2L1, BCL2L11, BIRC2, CCNB1, CCND1, CDH1, CDH3, CDKN1A, CLDN7, CTNNA1, EIF4EBP1, ERBB2, ERBB3, ERCC1, ESR1, FN1, FOXO3, GAB2, GATA3, GSK3A, IGFBP2, JUN, KIT, MAP2K1, MAPK1, MAPK14, MSH6, MYC, NF2, NOTCH1, NOTCH3, PARK7, PEA15, PTEN, PXN, RAB11A, RAB25, RAF1, RPS6, SHC1, SRC, STK11, STMN1, SYK, TGM2, TP53, TP53BP1, TSC2, XRCC1, XRCC5, YAP1, YBX1, YWHAE

Column: srep24799-s4.xls-Kosti_TableS10_csv-Unnamed_1
Caption: Supplementary Table 4
Genes (34): ACACA, ANXA1, AR, ATM, BCL2, BECN1, BID, CASP3, CASP7, CASP9, CAV1, CDKN1B, EGFR, ERBB2, ERCC1, KIT, MAPK8, MAPK9, MRE11, MSH2, NF2, NFKB1, PDK1, PGR, PIK3CA, PRKCA, RAD50, RB1, RPS6KB1, SMAD3, SMAD4, SRC, STAT5A, XRCC1

Column: srep24799.nxml--Gene_symbol
Caption: 142 highly correlated genes are targets for 449 different drugs according to the DrugBank21 (**Table 2**)  Complete list of highly correlated drug targets across all tissuesABATABCB1ACADSACAT1ACSBG1ACY3ADCY5ADH1BAGXT2AKR1B10ALDH1A1ALDH1B1ALDH6A1ALOX5ANPEPAOC3APOEATP8A1BAATBHMTCA12CA4CA5ACA7CAMLGCASRCATCEACAM5CELA2ACES1CKBCRHCRYZCTHCYP11A1CYP1A2CYP3A4CYP4A11DAODAPK1DHCR7DRD4ENPP1EPCAMEPHA7FAAHFBP1FGF1FOLH1FXYD2GABRA1GABRA3GABRA4GABRA5GABRB1GABRB2GABRG1GABRG2GAMTGATMGGCXGGT1GLYATGLYATL1GNMTGOT1GPX2GRM1GRM4GSTA1GSTA2GSTM3HAGHHIBADHHPGDHSD11B1HSD17B6HTR1BHTR2AIMPA2INSKCNA1KCNA4KCNJ3KCNMA1KLK1LCMT1LDHBLEPRE1LIPT1MAP1AMC2RMMP7MST4NAE1NDUFA8NDUFB5NOS2P2RY12PADI2PCPCSK1PDE3APDE5APDK2PDXPPHGDHPHYHPIPOXPRKACAPRKCAPRODHPTGISRBP1RLBP1S100A2S100A4S100BSCARB1SDHBSDSLSIGMAR1SLC1A1SLC1A2SLC1A5SLC22A11SLC23A1SLC2A2SLC6A1SLC6A4SLC7A11SLC8A1SMPD3SOAT1SRD5A2SSTSULT1E1THNSL1TPOTPSAB1TPSB2UQCRC2
Genes (142): ABAT, ABCB1, ACADS, ACAT1, ACSBG1, ACY3, ADCY5, ADH1B, AGXT2, AKR1B10, ALDH1A1, ALDH1B1, ALDH6A1, ALOX5, ANPEP, AOC3, APOE, ATP8A1, BAAT, BHMT, CA12, CA4, CA5A, CA7, CAMLG, CASR, CAT, CEACAM5, CELA2A, CES1, CKB, CRH, CRYZ, CTH, CYP11A1, CYP1A2, CYP3A4, CYP4A11, DAO, DAPK1, DHCR7, DRD4, ENPP1, EPCAM, EPHA7, FAAH, FBP1, FGF1, FOLH1, FXYD2, GABRA1, GABRA3, GABRA4, GABRA5, GABRB1, GABRB2, GABRG1, GABRG2, GAMT, GATM, GGCX, GGT1, GLYAT, GLYATL1, GNMT, GOT1, GPX2, GRM1, GRM4, GSTA1, GSTA2, GSTM3, HAGH, HIBADH, HPGD, HSD11B1, HSD17B6, HTR1B, HTR2A, IMPA2, INS, KCNA1, KCNA4, KCNJ3, KCNMA1, KLK1, LCMT1, LDHB, LIPT1, MAP1A, MC2R, MMP7, NAE1, NDUFA8, NDUFB5, NOS2, P2RY12, P3H1, PADI2, PC, PCSK1, PDE3A, PDE5A, PDK2, PDXP, PHGDH, PHYH, PIPOX, PRKACA, PRKCA, PRODH, PTGIS, RBP1, RLBP1, S100A2, S100A4, S100B, SCARB1, SDHB, SDSL, SIGMAR1, SLC1A1, SLC1A2, SLC1A5, SLC22A11, SLC23A1, SLC2A2, SLC6A1, SLC6A4, SLC7A11, SLC8A1, SMPD3, SOAT1, SRD5A2, SST, STK26, SULT1E1, THNSL1, TPO, TPSAB1, TPSB2, UQCRC2
